Source: Rummagene, which extracts columns of genes from supplementary tables. Genes are given as human symbols even where the study used another organism, and not in the table's order.

Genes (5): KCNK7, KL, STK33, PRCP, NT5C2
Column: CNS-31-e70430-s001.xlsx-Table_S3-Table_S3_Sensitivity_analysis_of_causal_associations_between_eQTL-eQTLGen_and_IA_risks

Genes (748): OPRL1, ALDH2, IL12RB1, NPTX2, CD40, ABHD12, EFNB3, LY75, INSIG2, ATF4, NELL2, JAM3, NECTIN2, MOK, ITGB5, FGF12, WWOX, IFNAR1, ADO, ADH4, HSD17B14, PDE11A, EIF2S1, TNKS2, EPHX2, EDEM2, CNPY4, OXTR, PLEKHH2, ECM2, SLC38A1, EFEMP2, GLRB, SLC15A2, COL15A1, LGR5, CNTF, PICALM, ADAMTS19, TPCN2, FMOD, COL6A3, INVS, PACSIN2, GPC6, ARSG, NTN4, ABCC4, RRM2B, SERPINI1, PCBD1, TMEM97, GPER1, GDF7, XYLT2, SLC6A1, POLG, PTPN12, CAST, PPCDC, BACE2, LHCGR, ITIH4, FMO4, RPS6KL1, KDM5B, KCNJ11, PDE1C, PTN, GPX4, PI4KA, DAGLB, ADAM12, ERCC2, ARNT, ATP7B, RYK, CMPK1, DHFR, SLC22A15, SV2B, OPN1SW, BLVRA, GBA2, NKTR, ABCB8, TPBG, RHEB, GSTP1, ADAM32, BPIFB4, RAD50, DCBLD1, PDE5A, RABGAP1L, MAMDC2, ADH1A, NLGN1, PGGT1B, GPR26, AURKC, ADH5, CYP4F11, MAST2, KLHL5, GPNMB, SLC44A1, SLC6A7, RAPGEF5, GNB3, LRRK2, COLQ, EIF2AK4, PRIM1, NEK3, SMARCB1, CYP4B1, PCSK4, EBPL, PSEN1, CARTPT, GUCY1A1, SLC12A9, GLS, POLI, CAPZA2, PGR, ATRAID, SMOC2, TCN2, MITF, CNGA1, RPL13, OXER1, TRIT1, ECRG4, CTBS, CRIPTO, SLK, DNMT3B, BGLAP, TRPV3, PRKAR2B, GSTO2, POGLUT1, CCDC80, RNASET2, HSPG2, AMACR, CYP4A22, PMS2, KLHL2, ECM1, POR, SMAD2, CHURC1, ALDH1L2, PAX8, PDCD1LG2, ALOX5, SORD, LYPD6, ALDH1L1, OVGP1, ARMS2, MSH2, BCAR3, RNASEL, ATP1B1, CYBA, BHMT2, RBBP9, CAT, NOS2, CD47, HLCS, ENTPD6, ITGB6, MAPKAPK5, BCL2L2, RPN1, IL20RB, POSTN, CDKL1, ERAP1, CAMLG, THNSL2, CTSO, DCTD, KCNS3, CREG1, PTCH1, PCYOX1L, KDSR, ADORA3, ATIC, CANX, CISD1, NBN, LRRC15, SMOC1, CALCRL, B4GALNT1, PKD2L1, STX1B, GALNT18, SLC4A8, FGFBP2, DNER, LEFTY1, ALDH8A1, PLTP, AKR1C2, CST6, TSPYL1, PCOLCE2, CD46, NEK1, IPO8, GPR63, ZNF568, ANXA5, SLC22A31, ADAMTSL4, GNL3, DRAM1, MT1A, COL24A1, GNLY, MLKL, NRBP1, FBLN7, MGST1, CATSPER1, SCN9A, SLC28A2, APAF1, EIF2AK1, ADH6, LACTB, SLC5A3, ARSB, SLC29A3, CDH2, GJA1, CLCNKB, DCPS, PRKCB, FKBP1B, GSTCD, PASK, UCHL3, PPIL2, LARS1, SLC22A4, FAM177A1, SIRPB1, MTHFR, BICD1, PDK2, DEGS1, OLFM4, DKKL1, FGFRL1, WRN, CALU, IRF6, TAPBPL, BOC, ADAMTSL3, KCNQ3, CBS, CLEC3B, PPIL3, MYOC, TMED9, GNS, CDC7, NAGA, MUC3A, SULT1A2, NUP107, MARK4, FAAH, LIMK2, ADH1B, SERPINB8, LYZ, CHPT1, PAK1, NT5C, FZD6, SLC5A7, FARP2, RNASE6, COMT, PSMA4, LSS, TSC1, ST3GAL4, MTAP, PCSK1, MASP1, GNMT, MCM8, SLC12A6, VASH1, KCNC3, MAPK9, CDK19, TMEM123, SLC5A4, QPCT, ERAP2, PDF, CLK4, SLC12A7, STAT4, SULT1C2, MALT1, CHST5, IMPA1, RRAS2, ACP6, PLSCR1, EPHB6, ADA2, GSTM4, REEP5, ERCC1, PLA2G5, BMP1, HAGH, LAMC2, RIPK3, EML4, COXFA4, FKBP7, JAML, FER, MMP7, FGFR2, PCYOX1, ENOX1, CYTL1, KBTBD2, KLHL35, CDC25A, DROSHA, YEATS4, MATN3, LAMA2, CD109, NEK5, TNFSF12, B4GALT1, IGFALS, LY86, CCDC3, CHRNB1, PSMB5, F2R, CHRNE, GAK, PLA2G4B, PDE1B, GATM, NALCN, ADCY2, ATM, RGS16, GPR17, ADAM23, CLCN7, CDC42BPA, KLHL7, PLEKHA6, HABP4, CYP4V2, RIOK1, OLFML3, LRP1, IPO7, CD55, VNN1, METTL21A, CD209, HTR2A, IGSF8, PEBP4, LGALS3, KCNB2, MAP3K9, DHODH, NCAM1, EIF5A, HMBS, SPTBN1, EDN2, ITGB3, CER1, DPT, MMP17, FCER1A, TDP1, SRPK2, METAP1, PTPRF, XRCC3, NMUR1, FGL2, LANCL2, KCNH2, ALDH3A2, LYN, SF3B2, ITIH5, ACTN4, NDUFS5, CHST13, STK33, APLP1, TUBA1C, TKT, SLC41A2, CHRFAM7A, MAPK4, MAP2K5, GRIK2, P2RY12, PRDX1, ADH1C, PLA2R1, CEP72, PSMD2, MGST3, MAP3K11, FGF20, CHEK1, CELSR2, CYP2U1, CST3, SLCO3A1, BHMT, PRR4, ABCA5, EXTL2, TANC1, RTN3, CUBN, BRCA2, RAD21, CDC42, SDC4, HRAS, UBA6, SENP6, GSTM3, CD44, POLK, HIPK4, PPA1, PSMF1, ABHD6, HRC, TBC1D1, VSIR, GNRHR, SLFN11, FRK, ARSA, FMO2, KBTBD11, AQP3, APRT, PANX2, HPSE2, GFPT1, CD320, UTS2B, DDX43, SARAF, GABRR1, NMB, MRC2, HSD17B11, SENP7, NDUFS4, PGD, PEBP1, CTSS, PIK3R4, TEX14, ITGA2, MARK1, LGALS9, GSTT2B, TLR2, SLC22A1, UQCC3, NAAA, ALOX12, HEPHL1, DKK3, GSTA1, LIG3, LIPA, MFAP2, LAMB1, KCNT2, CASP9, KLHL36, ACHE, PRKD3, FPGS, SIGLEC5, GPR35, GSK3B, CCNA1, SPINK2, F2RL1, LIG1, PLD2, NLRP1, REV3L, GPR161, CILP2, ATF1, CTSK, NDUFS1, PLCB1, SIGLEC12, SLC12A5, PARP11, CPT1B, ALCAM, FAM3C, CTSW, MRGPRD, TULP3, NRP2, GSTM1, TNFRSF10A, NELFCD, MMP16, CPS1, MAST3, MGMT, CRHR2, TCF7L2, PTGFRN, CPE, LILRB1, GALNS, PRPF4, XPNPEP3, GPR27, DCAF4, GRIA2, MSH6, GRIN2A, ANKK1, NBEA, ADAMTS9, ME3, LRRN3, GGH, CCNB2, OPN4, STK17A, CASQ2, SLIT1, PTPRZ1, ITPA, RGS5, SOAT2, KCNJ3, CAMKK2, DHRS1, PLD1, KCNA2, SERPINC1, CD38, CASP7, LTB4R, FLCN, GP1BA, S100A10, PRCP, PEPD, PABPC1, TACR1, FECH, RPSA, NEDD4, GALC, LOXL1, AADAT, SPARCL1, IL10RB, GPX7, NPEPL1, IGF2R, LPIN1, GRK7, ST3GAL1, MBTPS1, CDH13, SCG5, COL9A2, NEK11, PARP2, MAPK10, RBL2, SLC33A1, TSLP, NUDT7, GSTZ1, LOXL2, POMC, SCN2A, ACVR2A, STK31, DAPK1, PTGS1, MDK, ITPKC, ALDH7A1, FAM20A, ATP1B3, NDUFV3, ESRRB, SLC7A7, SLC31A1, SLC6A4, PDGFD, TPMT, PIP4K2A, RIOK2, FPR1, TOR1A, H3-3A, DSTYK, TLR4, FGFBP3, FHL2, NBL1, SETD4, ILK, ACAT1, SLC5A6, PADI2, CNTN1, GPC5, RTN4RL1, VCP, ELP5, SNAP25, TRIM5, XPA, C1QTNF6, IL17B, P2RX4, KHK, SRP19, FAM3B, P4HTM, ENGASE, IL17RC, SIGIRR, RABEP1, IL1R1, PSAP, PSPH, C16orf89, AOAH, MTRF1L, HAPLN1, BARD1, KBTBD12, AEBP1, PPID, RECQL, THSD4, MTTP, RPS6KB2, F10, RASGRP3, ABCB4, CTSF, QSOX1, UGGT2, HPD, GRK4, UCP2, CBR3, SPINK5, FBN2, GFM1, CDK8, ALDH9A1, CAPG, CHRNA7, DCT, CYP2C8, ADCY1, PLA2G12A, EIF2AK2, SULF1, EPDR1, TOP1MT, MYH7B, IGFBPL1, PARP4, PTGDR, ZDHHC7, TREML4, ENOSF1, SLC26A9, SUMF1, NPC1, SFTPD, NDFIP1, NDUFA10, SLC15A4, P2RY14, SLC29A1, MERTK, RRM1, ADCY5, RAPGEF3, CLCN6, PCSK6, UCHL1, SLC6A16, CLEC3A, IL15RA, PPA2, PIGK, HINT1, ERBIN, PPWD1, CHN2, CLCNKA, C4BPA, F2RL2, PEAK1, RSPO4
Column: CNS-31-e70430-s001.xlsx-Table_S5-Table_S5_Causal_associations_between_eQTL-GTEx_in_aorta_artery_and_uIA_risks

Genes (261): ENGASE, LIG1, AEBP1, PI4KA, PPIL2, SULT1A2, SV2B, GPR63, ADAM32, QRFPR, H3-3A, NDUFV1, CTSF, RABEP1, GSTO2, NUP62, PTGDR, ATIC, BACE2, CTSW, FLRT2, SFTPD, CLEC12A, PDK2, PAX8, FKBP7, RTN4RL1, EPDR1, GPC6, SLC6A7, LPIN1, PPWD1, AKR1C2, CTSK, ITGB6, ARMS2, CLCN7, MBTPS1, PPA2, MAP3K2, BHMT, POLA2, ATRAID, MFAP2, MERTK, BARD1, FBN2, MED19, ACP6, RPL13, PTGS1, CAST, HAGH, SLC12A5, NKTR, AMACR, CPE, SLC29A1, RIOK1, DROSHA, PMS2, CHURC1, MRGPRD, CPT1B, CNGA1, CRIPTO, ARSG, GABRR2, CHRNE, PLEKHH2, MAP3K11, CD207, UTS2, LACTB, SLC36A1, COL24A1, GPR17, ALDH8A1, MTRF1L, UGT2B4, ITIH4, KBTBD12, EPHB1, ADH1C, MAPKAPK5, SLC6A1, PDE1B, ALDH9A1, RBL2, RPS6KL1, PRKD3, GSTM4, SP1, SMPD2, RASGRP3, CER1, PIK3R4, CHST8, SPINK5, GGH, PSPH, CEP68, HPSE2, DHRS4L2, PSMF1, TREML4, HRAS, KCNT2, SLC5A4, CAPG, GRIN2A, QSOX1, ITGB5, FECH, ATP7B, DHFR, ECRG4, HLCS, OVGP1, STK33, LY6K, KLKB1, GSTM3, MSH2, POGLUT1, STX1B, SLC28A2, TPBG, CHRNB1, PRR4, GAA, PGGT1B, LIG3, ADORA3, P2RY12, SERPINC1, NUP107, ADH1A, DHODH, EPHX2, ARSB, ANKK1, GNB3, CHPT1, LYZ, PRDX1, CLU, NBN, NDUFA10, DAGLB, PAK1, NOD1, CBLN3, QDPR, ELP5, YEATS4, DCT, SLC22A31, ARSA, CYP4F11, ITPA, LTB4R, TRIT1, XPNPEP3, KHK, PLSCR4, GNLY, LAMB1, ERAP2, PLD2, TSLP, DHRS1, HEPHL1, CHRNA5, LARS1, MAST2, HTR2B, GPX7, CASQ2, DAPK2, MCM8, CRYZ, OPN1SW, CTBS, AADAT, POLI, NELFCD, CDC25B, EIF5A, EBPL, SCN2A, PPIL3, STK24, CRAT, XRCC3, TMEFF2, CASP7, ACYP2, PROK1, CDC25A, SMARCB1, PDF, EIF2AK4, GSTZ1, KDSR, GNL3, PPCDC, GNMT, ABHD12, VAMP1, UCHL1, CAT, NEK1, RRM1, CLEC3A, SMOC1, CRHR2, SENP6, ACHE, GRK4, PRKD2, CBS, ADA2, CNPY4, POLG, SLIT1, FKBP11, ADHFE1, NPC1, BHMT2, OXER1, SUMF1, TXNRD2, LDHA, DCAF4, HMBS, MATN3, FBLN7, SLC5A9, CRIM1, SULT1C2, CALCRL, WWOX, TNNI3K, UBA6, CD244, CD46, BMPR1A, PROM1, ANXA5, CRMP1, SIGLEC12, NDUFV3, TAPBPL, ERAP1, P2RX4, MCOLN2, SERPIND1, FLCN, PCSK2, CISD1
Column: CNS-31-e70430-s001.xlsx-Table_S6-Table_S6_Causal_associations_between_eQTL-GTEx_in_coronary_artery_and_uIA_risks

Genes (963): ADA2, FKBP7, PPT1, AKR1C2, ISLR2, GPC5, CDKL1, MAST2, JAM3, NRP1, PSMB5, RIOK1, TRPV3, PRKCB, HPD, ANTXR2, GALNS, TK2, APAF1, ITIH2, SLC5A9, PEBP1, AFG2A, ENPEP, QRFPR, CYP4F11, FCGRT, CTSL, PGM1, CP, LMTK2, EPDR1, TNKS2, MAP3K5, PLA2R1, LRRK2, ABHD6, WDR1, LILRB1, SLCO3A1, TEX14, PTGIS, SPTLC3, ERCC1, PPID, PLSCR4, FNTA, RRM1, TCN2, MAD1L1, GPX7, DKK3, RSPO4, CAT, PCK1, STK33, BCAM, COL25A1, MBTPS1, CYP1B1, KDSR, PRG2, SIGLEC12, ARHGEF28, DCT, MAP3K3, AGT, NDUFS5, EIF5A, LY86, MDH2, ITGA6, FCER1A, METAP1, LYPD6, ATP1A4, AK4, GPR75, HDAC7, ENOX1, ATF1, LAMC1, BARD1, RNASE4, WNT2B, ANKK1, PPA2, DMPK, LSS, PAK5, ARMS2, FTO, IL11RA, TSC1, CBX1, ENTPD1, PPIL2, CBS, PDHX, PROK1, DCAF4, PPAT, BMP1, CLCC1, PARP2, DHRS1, APOB, ALDH2, TRIM5, CTSC, CYP4B1, SLC5A8, FARP2, PCYOX1, SACM1L, SETD4, GPR84, OLFML1, IL17B, PPA1, TACSTD2, CYTL1, METAP2, IL18R1, SMAD2, SENP6, HK2, ADORA3, CAPG, OXER1, SLC5A11, CALR, UMPS, MTTP, MPHOSPH8, SIRPB1, CYP2D6, ADCY1, CTSS, NDUFC2, GFPT1, ACVR2A, RGS16, ALDH6A1, BMPR1A, TANC2, EFEMP2, MAP3K2, APRT, SLC1A7, LCAT, PMS2, PIP5K1C, CANX, NENF, SLC5A6, MGST3, KLHL32, EYA2, CRYZ, TRAF3IP2, MBP, ACAT1, WFIKKN2, FMO4, TNFRSF10A, PICALM, NDUFA6, GBA1, CD244, IL6R, FUCA1, UGGT2, GRID1, CAST, TEP1, GPR150, ABCB4, MATN3, P2RY6, SERPINA5, AKR1C3, GAK, CNTN4, DEGS1, RPS6KL1, FLRT2, CASP9, SRPK2, KCNMB1, RAET1G, TKT, SPARCL1, COL28A1, AMACR, AANAT, TLR4, ACHE, MYH7B, SFRP1, ADAM17, P2RX4, GSTO1, HRAS, HCRTR1, POLG, DYRK4, SENP7, ADH1B, RAB27A, LOXL2, GSTK1, CD44, TPBG, TMEM9B, ATP7B, SMARCB1, GSK3B, RSPO1, GRM7, ZMAT4, CPS1, CYP4V2, SCUBE2, TTL, CAPN10, RGS5, GSTM3, MFAP2, PDGFRB, NRBP1, ALDH7A1, SFTPD, F11, LPIN1, TRAF1, NUP62, GUCY1A1, IL10RA, SPP1, KCNQ3, C5, PACSIN2, ARRB1, DPYSL2, KLRD1, PIP4K2A, FGFR2, GSTM4, PSMF1, FHL2, PEPD, NUDT1, AXL, CXCL16, MANBA, FGFBP3, KLHL25, CHURC1, NCAM1, SERPINC1, PDK4, ADAM10, POGLUT1, KBTBD12, EXTL2, RAD21, CCNB2, CDKN2D, MAPK9, CYBA, SCGB3A2, INSIG2, GFER, OPN4, CHRNB1, CDC7, YEATS4, CNTF, NUCB1, UPP1, LOXL1, PARP11, STEAP1, GPBAR1, LYN, FABP3, GPR135, GPX4, PRKD3, NODAL, NDFIP1, CPXM1, ACYP2, ALOX5, ITPA, GALNT14, H6PD, OXTR, XPA, SGCA, TLK1, DAGLB, SLC36A1, ATP1B1, FAP, MCOLN2, UCHL1, THBS2, RNASE6, MT1A, XYLT2, VIP, VSIR, ANXA5, KLF5, HPSE2, ESM1, REEP5, CLCN6, TLR6, CBR3, CD55, CAPN1, ARSB, PSMC3, ALAD, LY75, ERAP2, AOAH, BLVRA, VASH1, TSPYL1, CALU, PSMC5, COL9A2, APLF, NOD1, PTPRA, TXNRD3, OLR1, LTA4H, EFNA5, OR51E1, GPX3, BHMT, CPT1B, ADAMTS7, ESRRB, NEK11, SV2A, CDA, CRHR2, MALT1, LAMB1, CHST11, IMPA1, NELFCD, GGH, UCHL3, NEK9, SLC22A1, ITGB6, GRIK2, HINT1, QSOX1, PRMT7, BGLAP, DDRGK1, NAMPT, SLC22A3, ATP2B1, CTBS, EPHA4, RIT1, MYOC, CCDC80, SLC29A3, ERAP1, RXFP2, PENK, GFM1, TLR3, NPC1, NECTIN2, KLKB1, SGK1, HSPG2, GPR161, SLC22A31, PAX8, F2R, PLCE1, PLA2G12A, CLEC3B, RNASET2, PTGS1, GRIA2, SIGMAR1, ERCC3, PVR, VIPR2, GNS, VRK2, SF3B3, GALC, PTGDR, IL10RB, CRLF1, LTB4R, PDE4C, CLEC3A, KCNK1, PANX1, NPY2R, NT5C2, FYN, PCSK6, PCYOX1L, SIGLEC11, SENP2, COL15A1, SULT1A2, DKKL1, ECRG4, CBLN3, GP1BA, FGF9, FECH, CDC25B, ZAP70, PSMD2, NLRP1, CAMK1D, REV3L, CRMP1, PPCDC, CD33, ILK, RORA, LIG3, KLHL35, GLP1R, CISD1, IL12RB2, MRC2, PMEL, ELP5, ACP5, MSH2, SLC5A4, PRKD2, PCNA, INPP1, ADAMTS1, NOS2, SOSTDC1, IGSF8, MYT1L, TSG101, KLHL33, TACR1, PTK2B, PIK3C3, KIF6, CD274, KLHL36, CREG1, NDUFS2, ENGASE, OGN, C1QTNF6, ECT2L, TET2, MTHFR, KCNK17, PLA2G4B, CCNE1, ETFDH, SLC22A15, ATRAID, RAPGEF3, TWSG1, SGSH, PASK, FGF2, AEBP1, PRPF31, CRIM1, SLC12A9, PEBP4, MC1R, BCHE, NPR2, AURKC, EDN2, XRCC5, ADCY2, SLC16A7, ALDH9A1, XRCC3, FCER1G, SLC23A2, CHI3L1, DHODH, U2AF1, PTN, RASGRP3, COLQ, TAPBPL, B4GALNT1, PDCD1LG2, GREM2, SCN9A, CLU, IL15RA, CDKAL1, AGTR1, AKAP13, MMEL1, NAGA, GGCT, FGFBP2, NMUR1, SERPINA3, TRPV1, ACSS3, KCNJ11, UGDH, DCPS, VCP, CHRFAM7A, PPIE, SLIT1, BACE2, FZD1, DDO, AZIN1, FGF12, ITGB5, SPHK2, TAC1, MTRR, ENOSF1, CD5, RTN4, IL17RB, HTR2B, FMO2, LYG1, IDH1, PDK1, NBN, CHPT1, MCM8, F2RL1, CD22, CHEK1, KAT8, PPIL3, RNASE1, PLSCR1, IFNAR1, STK31, HDAC4, SLC14A2, GPNMB, AADAT, CYP2C8, FGFRL1, ACAT2, MAST3, ALOX12, P2RY12, IL20RB, TSSK4, STAT4, ITGA2, CHST8, OXGR1, LINGO1, CAPZA1, ACP1, PGGT1B, DCTD, BCAT1, WRN, ACTN2, DYNC2H1, CNGA1, CD40, KLHL2, FAAH, ZNF565, COPA, TRPV6, PCSK2, SMPDL3A, CASQ2, SERPINB8, ACO1, TNFRSF1A, PLEKHH2, CDK14, RPN1, CTSW, KLHL21, NELL2, ACTN4, FBN2, WWOX, ZP3, CATSPER2, NEK1, MAP3K9, CST6, INVS, TPCN2, EPHA1, GNMT, SLAMF8, LY6K, RBL2, NDUFV3, TANC1, ENPP2, ATP1B3, PRDX1, MAPK4, TBC1D1, FAM3B, P4HTM, SULF1, ADAMTSL4, LGR5, SCN2A, ADH1C, GHRL, CAMLG, NEK3, GSTZ1, COQ8A, ADRA2A, CEP72, ADRA1A, ENTPD6, SUMF1, TASP1, GPR27, SNAP25, HLCS, MMP1, RELT, PTPRJ, RAPGEF5, PIGF, SERPINI1, RPS6KB2, GNB3, DSTYK, HHIP, ALDH1L1, KCNS3, POLR3G, SARAF, CLEC10A, RABEP1, LARS1, AQP1, PSMD11, PCSK1, TNK1, ENPP6, PDE1B, BMP8A, CASP7, PPWD1, CCNA1, CHST1, F2RL2, GPR35, ADAMTSL1, KDM6B, CCDC3, GAD1, DNPEP, HTR2A, PSEN1, NRXN2, MAP3K11, ABCB8, HSD17B11, PARP4, HCN3, SLC22A17, EML4, MGMT, F10, DAPK2, SEMA4D, ZNF100, TXNRD2, IK, LAMA5, EIF2AK4, SOCS6, CYP8B1, BMPER, PTGES3, CD46, ABCC4, ENPP5, GDNF, CHRNE, TSLP, RHBDF2, CTSO, PSMD5, MELTF, SNCA, CD101, ZNF385D, TLR2, NBL1, CNR1, BICD1, CCND2, PYGB, SDC4, CLCNKB, SLCO5A1, LIG1, CERS6, TOR1A, PRPF4, GNRHR, ME3, TRIT1, INHBB, RRM2B, FZD6, RRAS2, MLKL, EPHB6, PRR4, PRKCA, NDUFAF1, MIF, GRK4, TSPO, CD47, COMT, HMOX2, PTPRF, GABRA2, ERCC2, CENPE, GBA2, PON2, CILP2, PAK1, PGR, ABCC9, ABCC5, ADH1A, FPR1, SIGIRR, FGL2, MAPKAPK5, FZD7, ITIH4, IGFALS, GSTO2, MERTK, VN1R1, OGFR, QDPR, COLEC10, VASP, NCOA1, H3-3A, ICA1, FAM177A1, FBLN7, BPIFB4, CLCN7, CACNA1S, SPTBN1, CUBN, CD320, SMOC1, GSTM1, SLC29A1, TNFSF12, CTHRC1, NALCN, LACTB, DNMT3B, ZNF568, GLIPR1, PLEKHA6, FER, IGF2, ADAM23, AQP3, BHMT2, GRIN2A, KHK, MARK3, EPHB1, POLI, TGM1, ATF4, IARS1, LPAR1, BRCA2, ULK3, LTK, SLC39A8, PDHB, KCNC3, POLE, GATM, PIKFYVE, NKTR, GAA, COL24A1, SF3B2, GGT7, GPD2, LYZ, CA9, IL17RA, SLC12A8, DHRS12, ADAMTSL3, ANPEP, GDF7, NPEPPS, NDUFAF2, POMC, EBPL, VDR, C6orf120, EIF2S1, KLHL23, FLCN, ULBP1, SDC1, CHRM5, SLC12A6, MTRF1L, TOP1MT, CX3CR1, CDH13, ARNT, IPO8, ATIC, ITGB3, CTSF, TOLLIP, KCNJ3, JAML, KCNA2, TXN, PRH1, PIK3R4, RHEB, QPCT, CMPK1, XPNPEP3, KCNH2, ST3GAL4, SULT1C2, ARSG, PREX2, THNSL2, RNASEL, ERCC6, CIT, MAP2K1, SP1, IRF3, DHFR, SLC6A7, PRKACB, OR51C1, LRP1, GPR17, GABRR1, HMBS, SOAT1, VRK1, PPIC, CLK4, GUSB, KAT2B, MST1, RECQL, GSTT2B, STK17A, ACP6, TMEM123, MAPK10, UBA6, NEDD4, LIMK2, CD207, OLFM3, MAN2C1, RBBP9, EGLN2, IGF2R, MLH1, CXXC4, HMCN1, NDUFS4, MRGPRD, RPL13, PLD2, SOAT2, ATP2A2, RFK, ARSA, RIPK3, MAP2K4, HEPHL1, PGD, GLS, GSS, OPN1SW, ANG, ADAM32, ACTC1, FKTN, CAMKK2, DGKB, VCL, PROM1, CALCRL, PSPH, SLC44A1, TAS2R31, VNN1, CELF4, AKR1C1, ADH6, LMAN1, MDK, SREBF1, KCNB2, GLI2, PLTP, SLC41A2, STK35, PDF, RTN4RL1, SCG2, DROSHA, LRRC15, CDK19, OVGP1, PARM1
Column: CNS-31-e70430-s001.xlsx-Table_S7-Table_S7_Causal_associations_between_eQTL-GTEx_in_tibial_artery_and_uIA_risks

Genes (570): DNER, SIGLEC12, GRIK2, POLK, ITGB3, PDF, AOAH, RABGAP1L, COXFA4, SMOC2, NUP107, MARK4, PARP2, INVS, ABHD6, RAPGEF5, PEAK1, QSOX1, EPHX2, CPS1, FZD6, NECTIN2, RIPK3, KBTBD2, GSTO2, PSMA4, ITGB6, LOXL2, ENOSF1, ADO, SMARCB1, FAM3C, SFTPD, ENTPD6, ATP7B, MAPK4, CDC7, MYH7B, TBC1D1, NAGA, SLC33A1, KLHL36, P2RX4, TANC1, LYZ, CREG1, TDP1, GGH, SMOC1, TMEM123, CER1, H3-3A, NMUR1, EPDR1, CD47, HPSE2, METTL21A, GRK4, METAP1, DAPK1, CST6, LAMA2, SMAD2, CYP4F11, AMACR, SIGLEC5, ZNF568, GFPT1, NRBP1, CASQ2, OXTR, PTPRF, DKK3, PLA2G5, RASGRP3, FECH, CCDC80, FGF12, FGFBP2, PPWD1, CHRFAM7A, ITIH4, HSD17B11, GSTT2B, OPN1SW, HMBS, RBBP9, TSPYL1, ADAMTS19, ANXA5, ERBIN, TMEM97, AKR1C2, NEK1, NDUFS5, GRK7, MAMDC2, XRCC3, COLQ, RGS16, GATM, ADAMTSL3, HRC, FMO2, TNFRSF10A, ABCC4, LGALS3, BOC, RAD50, YEATS4, SETD4, BPIFB4, FGL2, WWOX, MUC3A, SUMF1, NEK5, PICALM, POLG, CBR3, TPCN2, DKKL1, CHN2, RGS5, GABRR1, PPIL3, EIF2AK4, NKTR, NTN4, KCNA2, EPHB6, FLCN, GDF7, TSLP, TCN2, CLCN6, DHRS1, CYTL1, PLEKHH2, GSK3B, ADAMTS9, DHFR, PLA2G4B, GBA2, TPMT, CCNB2, CTSK, GSTZ1, RSPO4, CALU, SV2B, PSPH, SLC22A15, PRKAR2B, DEGS1, TOR1A, FCER1A, CTBS, BHMT, LRP1, ALDH8A1, NMB, CILP2, MGST3, SNAP25, IL12RB1, GP1BA, PTPRZ1, CAMKK2, DPT, STK33, STX1B, MTTP, CNTF, CMPK1, LANCL2, MLKL, ERCC2, CAST, CD55, PRCP, LRRK2, NAAA, KBTBD12, MAST2, RPSA, STAT4, MAP3K11, ECM2, SLC38A1, CDH13, IGFBPL1, ESRRB, DAGLB, PPCDC, ADH6, LYN, PGGT1B, SPTBN1, DNMT3B, VNN1, PIP4K2A, MTAP, XYLT2, PSMF1, NDFIP1, MITF, GPR161, EML4, FBLN7, POGLUT1, S100A10, PPA1, CDC25A, BCL2L2, BGLAP, NPEPL1, SIRPB1, CPE, ARSG, REV3L, ALDH1L2, PCSK4, RPS6KL1, CYP2U1, ATRAID, IRF6, TPBG, PMS2, COL24A1, CD46, MDK, NEK11, CTSO, ADCY2, NDUFS4, SLC15A2, GNL3, GSTM3, CNGA1, DROSHA, CDC42BPA, PTGFRN, CHRNA7, F2RL1, VCP, HLCS, PARP11, ADH4, NUDT7, OVGP1, RTN4RL1, CNTN1, PRR4, PLCB1, IL1R1, SLC6A4, ADH1B, TSC1, OXER1, SERPINC1, RRAS2, CHRNB1, LOXL1, MAP2K5, CD40, SLIT1, MAPK10, RBL2, HABP4, LIG3, SLC29A3, PLSCR1, CD44, PASK, ITGA2, CYP4B1, SRPK2, WRN, SLC22A1, FAM3B, DRAM1, POLI, AQP3, NELL2, VSIR, PEBP4, CHRNE, MTHFR, CASP7, SOAT2, IL15RA, SPINK5, KLHL7, KCNB2, TACR1, MTRF1L, ENOX1, PTGDR, RNASET2, SLC12A9, KCNC3, PCYOX1L, FMO4, TLR2, PCOLCE2, GPR26, MAPKAPK5, NBL1, ABCB4, SLC5A6, ADH1A, DHODH, LGALS9, DSTYK, SPARCL1, ALDH1L1, RECQL, PRKCB, PGD, CYP4V2, IGF2R, AADAT, ALDH7A1, POR, GPR63, ADH1C, EIF2S1, EDEM2, TLR4, SLC5A3, CNPY4, GSTM4, PIGK, XPA, ALDH2, DCAF4, CELSR2, JAM3, INSIG2, PCBD1, TREML4, LGR5, PDE5A, OLFML3, EIF2AK1, CHST5, MASP1, PCYOX1, TRIM5, KLHL5, KCNH2, FARP2, FPR1, SERPINI1, FGF20, ILK, PABPC1, GALNT18, MOK, PLA2R1, ADAM12, LIG1, SLC12A5, PARP4, ADAM23, CAPZA2, PCSK1, CUBN, SERPINB8, PLEKHA6, ACHE, UBA6, GNMT, BCAR3, POSTN, TCF7L2, IL10RB, PLD1, OLFM4, ERAP2, RAD21, CASP9, CD109, BICD1, SF3B2, PSAP, NALCN, EIF2AK2, CATSPER1, PIK3R4, ME3, SLC31A1, ADAM32, EXTL2, UTS2B, ADORA3, F2RL2, CYP4A22, COL9A2, FRK, IPO8, LEFTY1, FMOD, SLC41A2, PAX8, ARSB, PRKD3, FKBP1B, ACTN4, OPN4, RNASEL, SRP19, SULT1C2, LY75, ABHD12, SLC12A6, IL20RB, PCSK6, RPN1, PKD2L1, PPID, LACTB, UGGT2, SLC22A4, PTN, GSTCD, ECM1, PGR, FER, FAM20A, PTCH1, CARTPT, ECRG4, NDUFS1, ARNT, SENP7, BRCA2, QPCT, TAPBPL, ARMS2, CLEC3A, IPO7, B4GALNT1, CAT, BLVRA, PTGS1, POMC, NELFCD, PLD2, KCNJ11, P2RY12, UCP2, KBTBD11, ERAP1, CISD1, EBPL, APAF1, ATP1B3, RRM2B, NCAM1, CDK19, KHK, SLC4A8, FHL2, ACP6, NEDD4, CTSF, SLC44A1, APLP1, NLGN1, ATIC, GLS, HSD17B14, FKBP7, SCN2A, RAPGEF3, CLK4, LY86, KCNJ3, FAM177A1, STK17A, DCBLD1, TRIT1, ATF1, ALOX12, MSH2, HSPG2, COL15A1, PRIM1, ADCY1, GNLY, PDCD1LG2, GPR17, ABCB8, NLRP1, C4BPA, GPX7, GPNMB, MATN3, STK31, GSTM1, CHURC1, HINT1, CTSS, GPC6, GFM1, MYOC, CD209, CYP2C8, FGFR2, LHCGR, HTR2A, ZDHHC7, IL17B, THSD4, GRIA2, P2RY14, BHMT2, ITPKC, MCM8, RIOK1, LSS, LIPA, UCHL1, CDKL1, KDM5B, LRRN3, PAK1, CHPT1, BARD1, DCTD, GSTP1, MSH6, UQCC3, AURKC, VASH1, GLRB, TNKS2, MAP3K9, SENP6, MT1A, LTB4R, TKT, CD320, SLC29A1, UCHL3, TNFSF12, F2R, PLTP, LIMK2, IGSF8, SULF1, ALCAM, GNB3, MGMT, PRPF4, FBN2, PDE11A, SCG5, SDC4, EFEMP2, LPIN1, SLC5A7, RYK, KCNS3, PSEN1, LAMC2, RABEP1, ADH5
Column: CNS-31-e70430-s001.xlsx-Table_S8-Table_S8_Causal_associations_between_eQTL-GTEx_in_aorta_artery_and_aSAH_risks

Genes (201): SMARCB1, ANXA5, CHURC1, GRK4, LY6K, ITGB6, CPE, POLA2, ERAP2, MED19, CHRNA5, FLCN, PMS2, COL24A1, PRKD2, ATIC, SENP6, ITIH4, CBS, MAST2, CTSK, AADAT, PLEKHH2, ITGB5, MATN3, PCSK2, QSOX1, LIG3, SLC29A1, PAX8, NPC1, LTB4R, FKBP7, DHRS4L2, SFTPD, BHMT, STK24, DHODH, GPC6, ACYP2, ABHD12, LIG1, PSMF1, TMEFF2, CD207, FBN2, DROSHA, KCNT2, CRIM1, ARSG, POGLUT1, MAP3K11, CD46, ATP7B, CRAT, CNPY4, OPN1SW, CD244, QRFPR, SLC5A4, GSTO2, SMOC1, CER1, TAPBPL, FKBP11, HPSE2, NELFCD, GSTM3, ADAM32, EPHX2, ACP6, AKR1C2, MCM8, FLRT2, MCOLN2, QDPR, OXER1, ERAP1, MAPKAPK5, ARMS2, AMACR, MBTPS1, ADHFE1, BMPR1A, P2RY12, YEATS4, RPS6KL1, ATRAID, AEBP1, MAP3K2, CTSF, SLC36A1, PGGT1B, HLCS, CAPG, H3-3A, RPL13, CHPT1, CASQ2, DHFR, NOD1, PTGDR, GPR63, ADH1C, RASGRP3, TPBG, HMBS, SMPD2, KLKB1, ECRG4, TSLP, PAK1, LDHA, BARD1, PPIL3, SUMF1, DAPK2, ELP5, CLEC12A, CDC25A, ALDH8A1, STK33, BHMT2, SULT1C2, UCHL1, PPWD1, SLC12A5, CHRNB1, CHRNE, CAST, GSTM4, TNNI3K, MSH2, NKTR, CLEC3A, EIF2AK4, RBL2, DHRS1, GGH, PPCDC, NEK1, EBPL, LPIN1, TRIT1, SV2B, ARSB, SPINK5, GNMT, CALCRL, CRMP1, EPDR1, FECH, CHST8, SERPINC1, DCAF4, PLSCR4, PROK1, ANKK1, XRCC3, ADORA3, LYZ, GPX7, RIOK1, MTRF1L, GSTZ1, CAT, GNB3, CNGA1, PROM1, SLIT1, NUP107, GNL3, LACTB, CEP68, KHK, CISD1, PLD2, SCN2A, WWOX, CLU, DAGLB, PIK3R4, CASP7, PRR4, CDC25B, UTS2, TREML4, POLI, RTN4RL1, VAMP1, KBTBD12, PSPH, EPHB1, FBLN7, PRKD3, CTBS, GNLY, GABRR2, OVGP1, ACHE, PDF
Column: CNS-31-e70430-s001.xlsx-Table_S9-Table_S9_Causal_associations_between_eQTL-GTEx_in_coronary_and_aSAH_risks

Genes (742): ADAMTS1, CCDC80, CD274, CIT, CD320, NEK11, SLC5A11, TKT, C6orf120, GSTO2, RBBP9, PDK1, ENPP5, ADCY2, CA9, ACTN2, MYOC, CDK19, CAPZA1, EYA2, LINGO1, AKAP13, MAPK10, FGFR2, HMOX2, SULF1, CLK4, LIG1, CYTL1, PAK1, OXER1, CNTN4, SLC5A4, CP, FAAH, ABCB4, TMEM9B, CMPK1, NPC1, CD44, KLHL36, FGL2, METAP2, PICALM, AKR1C2, OLFML1, TWSG1, F2RL1, XYLT2, ANKK1, APAF1, PDF, HPSE2, CPS1, TANC1, GRM7, SLC5A8, C5, MLH1, QPCT, PPWD1, PCSK2, LCAT, HMCN1, UCHL3, SIRPB1, FCER1G, MBP, VNN1, PGR, ECRG4, NPEPPS, SFRP1, FECH, ZNF565, CHRNE, B4GALNT1, EPHA4, ENTPD6, LYN, PIK3R4, NDFIP1, DCAF4, CYP2C8, VIP, HSPG2, CALU, PSMF1, RABEP1, MAD1L1, GGH, ADRA2A, IL18R1, KCNK1, CYP4B1, SDC1, BLVRA, MTRR, LTB4R, STK35, HTR2B, OPN1SW, ACSS3, YEATS4, ACP6, XPA, BHMT, ACYP2, FYN, CILP2, RSPO1, STK33, UCHL1, SLC5A6, SLC14A2, DAPK2, NUCB1, PGM1, HINT1, ACP5, PRMT7, MATN3, MC1R, FHL2, GGT7, NEK9, INSIG2, ERCC3, GSTT2B, PLA2G4B, MCM8, AURKC, OLR1, PANX1, NOD1, KLHL33, NENF, RNASEL, VRK2, SREBF1, ZMAT4, UBA6, LY75, ENOX1, PIP4K2A, ADCY1, CISD1, ACO1, POGLUT1, IL10RA, PRKCA, PLTP, CLEC10A, STK17A, TTL, SCN2A, NPY2R, PLA2R1, CTSL, FABP3, ADAMTSL3, VASH1, ALOX5, BMP8A, GNB3, ITGB3, ESM1, MAP2K4, ARRB1, ZNF568, EML4, SGCA, COL24A1, RTN4RL1, PAK5, ITGA2, EIF2S1, CACNA1S, STAT4, SMARCB1, PIK3C3, NRBP1, DDRGK1, PTGDR, RHEB, RIOK1, ADRA1A, XRCC3, PLCE1, HHIP, FTO, KCNK17, POMC, METAP1, ATP2B1, ALDH1L1, AQP3, OXTR, FGF9, OVGP1, FKBP7, TNFRSF10A, PRKD3, SLC12A9, CDK14, COL9A2, RXFP2, MAPK9, RRM2B, TLK1, CYP8B1, NBL1, DKK3, CHST1, TOR1A, TSC1, WDR1, IK, FMO2, DKKL1, TANC2, ADH6, NEDD4, PGD, ABHD6, PSMC3, TCN2, GDF7, KDM6B, CLEC3B, SETD4, PARP11, ADAM23, TXNRD3, SENP6, NDUFS5, FCGRT, IL20RB, PPID, INVS, PDHB, DCTD, LPIN1, SLC23A2, EPHA1, NECTIN2, SMAD2, FCER1A, GALNT14, CXXC4, RPN1, TACSTD2, SIGMAR1, ALDH2, MSH2, PRR4, FAM3B, DPYSL2, PCYOX1L, AK4, SPTBN1, HK2, GPR135, MAST2, TXN, PDHX, FER, GSK3B, CHEK1, GRK4, UGDH, APLF, DHFR, F2R, MANBA, SRPK2, CASP9, KLF5, PGGT1B, SLCO3A1, SLC22A17, GGCT, IL15RA, TAS2R31, H3-3A, LY86, CXCL16, SLC5A9, RAET1G, ABCC5, PEBP1, PIGF, RAB27A, ARSG, IL6R, CYP4V2, TLR4, NMUR1, EFEMP2, WNT2B, LILRB1, NRXN2, SCG2, IL11RA, SIGLEC12, SLC12A6, VDR, ATIC, PASK, GSTZ1, STK31, CASQ2, MDK, PTK2B, CAPN1, EIF2AK4, CHRNB1, KCNC3, MDH2, FMO4, REEP5, IL17B, ENTPD1, KCNH2, CDC7, AGT, RECQL, SACM1L, AKR1C1, GPX3, GHRL, KLHL32, EBPL, GALC, CDC25B, MAPKAPK5, MMP1, POLG, IGF2R, CRMP1, POLE, ITGB6, ADH1B, CTSS, CBR3, FAP, VRK1, GRIK2, TK2, WWOX, PLEKHA6, ACVR2A, ZP3, PSEN1, FGF12, SLC44A1, KLHL23, OR51E1, ERAP1, DHODH, QDPR, RBL2, GPR17, MAN2C1, SULT1C2, CYP2D6, DEGS1, VN1R1, BICD1, TNKS2, ARMS2, SPP1, SLIT1, ARSB, TSSK4, ATF1, SCGB3A2, SERPINA5, CLCC1, CLCN6, CNGA1, GPR150, GSTO1, PTN, ALOX12, AEBP1, BGLAP, RASGRP3, EPHB1, KLKB1, LACTB, PAX8, GPNMB, PLSCR1, NDUFS2, HMBS, IARS1, BMPR1A, AOAH, GNMT, NLRP1, STEAP1, PROK1, AQP1, ENOSF1, TAPBPL, CD207, SNAP25, NCAM1, MT1A, SFTPD, CD47, GSS, SOSTDC1, ALDH6A1, AADAT, PACSIN2, TRAF1, RGS5, BPIFB4, FPR1, KCNB2, ATP1B3, ANXA5, ENPP2, CENPE, DMPK, BCAT1, DGKB, GFM1, DSTYK, HCRTR1, ME3, KCNJ3, CELF4, SF3B2, MAP3K9, PCYOX1, IPO8, CD46, PMS2, CX3CR1, NDUFAF1, NALCN, LAMC1, ILK, CD40, TAC1, OLFM3, LMAN1, FARP2, PVR, LTA4H, MTTP, SLC22A1, NODAL, SERPINB8, GPR161, SLC22A15, SPARCL1, NDUFA6, PTPRF, UMPS, CLCN7, RGS16, BHMT2, BRCA2, TASP1, RORA, RNASE4, RELT, SEMA4D, PARP4, PON2, F2RL2, MBTPS1, DDO, WRN, DAGLB, PRKCB, CNTF, POLR3G, CDKL1, GSTM3, PCSK6, PSMD11, LIG3, GP1BA, IGSF8, NDUFC2, MTHFR, EPDR1, TBC1D1, TSPYL1, ADAMTS7, HPD, P2RY12, PSPH, ARHGEF28, PSMD2, GLP1R, KCNA2, TNFSF12, CAMKK2, LYZ, FLCN, MGST3, CTHRC1, FZD6, PENK, FZD1, SLC29A3, MPHOSPH8, PRKACB, GPD2, SUMF1, LYG1, RAPGEF3, NDUFS4, RSPO4, CAST, CRIM1, MYH7B, GPR75, ABCB8, SDC4, PPCDC, ITIH2, ECT2L, FGFBP3, COLQ, CATSPER2, CTSF, CHRFAM7A, ACHE, CDH13, GPX7, DNMT3B, FAM177A1, NKTR, RAPGEF5, TSLP, GRID1, GSTM1, CTBS, FBN2, EPHB6, BARD1, CBS, SERPINA3, FGF2, ADAMTSL4, CAPG, CCND2, GFPT1, ARNT, MAPK4, LOXL2, JAML, XRCC5, DHRS1, QSOX1, PDK4, ABCC4, MAP2K1, TRAF3IP2, RIPK3, F11, ABCC9, SENP2, GSTM4, RAD21, AMACR, TLR6, P2RY6, GLS, KCNQ3, SLC36A1, VCP, GATM, IDH1, PARP2, MYT1L, KAT2B, KHK, MELTF, PARM1, HTR2A, IFNAR1, JAM3, IL10RB, MAP3K11, KCNJ11, SLC39A8, CHST8, RRAS2, LSS, HSD17B11, CD244, KIF6, LRP1, GLIPR1, OPN4, PRPF4, PREX2, PLEKHH2, LPAR1, MTRF1L, VSIR, SCUBE2, ITIH4, CERS6, LGR5, FZD7, CST6, TGM1, HDAC4, LOXL1, DROSHA, CUBN, KCNS3, RTN4, COLEC10, TACR1, CASP7, CDA, TRIT1, CD55, PEBP4, ALAD, FUCA1, ITGA6, SOAT2, PRH1, GREM2, CLCNKB, CLU, DHRS12, CHST11, FBLN7, SERPINI1, ADAM10, ANTXR2, FGFBP2, KCNMB1, KLRD1, KLHL25, ANPEP, OGN, EGLN2, GUCY1A1, TEP1, ACP1, CREG1, MCOLN2, APOB, SGK1, CTSO, CLEC3A, MLKL, GBA2, OXGR1, GAD1, PROM1, AXL, PPIL3, PTGIS, LIMK2, TLR2, ATP7B, LMTK2, SOAT1, VCL, GABRR1, SLC22A3, SMOC1, RPS6KL1, LYPD6, NPR2, FLRT2, ZNF385D, GUSB, CDKAL1, ATP2A2, CHURC1, SLC29A1, MAP3K3, PDE4C, PLD2, DYNC2H1, PPIC, ADORA3, TPCN2, AZIN1, CYP1B1, HLCS, CHPT1, SNCA, TRPV6, BMPER, HCN3, GDNF, LRRK2, ETFDH, ADAMTSL1, ADH1C, TSPO, PPA1, EXTL2, CAT, POLI, PDCD1LG2, KBTBD12, PYGB, TSG101, ACAT2, ADAM32, CTSC, NDUFAF2, RFK, MST1, PPAT, ACTC1, ALDH7A1, CYP4F11, U2AF1, DYRK4, ISLR2, NEK1, ENPP6, ERAP2, ACTN4, PCSK1, EFNA5, TLR3, TPBG, SENP7, UPP1, QRFPR, NAGA, NELFCD, SERPINC1
Column: CNS-31-e70430-s001.xlsx-Table_S10-Table_S10_Causal_associations_between_eQTL-GTEx_in_tibial_artery_and_aSAH_risks

Genes (6): KL, NT5C2, STK33, CRMP1, PRCP, KCNK7
Column: CNS-31-e70430-s001.xlsx-Table_S11-Table_S11_Colocalization_analysis_of_potential_drug_target_genes_associated_with_IA

Paper: PMC12064948
